Paper: PMC13529861
Gene lists read by software from the paper's tables and supplementary files (Rummagene). Names were converted to human gene symbols, whatever the organism studied; row order is not kept.

Column: v1.xml-Table_1-Cytokine
Genes (5): IL1B LIF IL6 IL15 IL11
